Paper: PMC11154162
Gene lists read by software from the paper's tables and supplementary files (Rummagene). Names were converted to human gene symbols, whatever the organism studied; row order is not kept.

Column: jamanetwopen-e2415084-s002.xlsx-eTable_2-Unnamed_16
Genes (146): ACTB, ADCY5, ADNP, AFF2, AHDC1, ALDH3A2, ANKRD11, AP1S2, AP4M1, ARHGEF9, ARID2, ARSA, ASXL3, ATP2B3, ATRX, AUTS2, BCL11A, BRAT1, CACNA1C, CACNA1G, CASK, CHD8, CLCN4, CNOT3, COMP, CPLANE1, CSNK2A1, CSPP1, CTNNB1, CYP2U1, DDC, DDX3X, DLG4, DNMT3A, DYNC1H1, DYRK1A, EEF1A2, EEF1D, EHMT1, EIF2B4, ELOVL1, EP300, ERCC8, FBXW11, FGFR3, FOXG1, FOXP1, FRMPD4, GABBR2, GABRB2, GABRG2, GALC, GATAD2B, GDI1, GJC2, GNB1, GNPTAB, GRIA2, GRIN1, GRIN2B, H3-3A, HEXA, HEXB, HNRNPH2, IDS, IDUA, IQSEC2, ITPR1, KANSL1, KAT6A, KCNB1, KCNQ2, KCNQ3, KIF1A, KIF4A, KMT2D, KMT5B, LAMA1, LAMA2, MAP1B, MAST1, MECP2, MED12, MED13L, MMACHC, MSTO1, MYT1L, NALCN, NEUROD2, NEXMIF, NFIX, NGLY1, NOVA2, NSD1, PANK2, PEX1, PEX7, PLA2G6, PMM2, PMPCA, POLR2A, POMT1, PPP1CB, PPP2R5D, PUF60, PURA, RAB3GAP1, RAC1, RARS2, RERE, SAMD9, SATB2, SCN2A, SDHA, SETD1A, SGSH, SLC6A8, SLC9A6, SMARCA2, SMARCB1, SMC1A, SNX14, SON, SOX5, SPART, SPR, SPTAN1, STXBP1, SYNGAP1, TCF4, TH, TREX1, TRIP12, TRPS1, TTN, TUBB3, TUBB4A, UBE3A, UPF3B, VAMP2, VARS1, VLDLR, VPS13B, WAC, ZEB2, ZMIZ1
